Source: Rummagene, which extracts columns of genes from supplementary tables. Genes are given as human symbols even where the study used another organism, and not in the table's order.

Genes (91): ACP6, ADGRE2, ADGRG2, AHCY, ALDH1A1, ANGPT2, ANGPTL1, ANGPTL7, ANXA11, ANXA4, APEX1, APLP1, ARG1, BAG6, CA13, CANT1, CCDC80, CD164, CD1C, CD2AP, CD79B, CDH2, CDHR5, CHRDL2, CLEC5A, CLMP, CLSTN2, CLUL1, COMT, CRKL, CTSH, CTSO, DAB2, DDC, DIABLO, DPP7, ENO2, ENPP7, ENTPD5, FAM3C, FBP1, FCRL1, FKBP4, GAL, GHRL, GLRX, GRAP2, HDGF, IGFBPL1, ITGB7, KLK10, KYAT1, LILRA5, LRIG1, LRP11, MCFD2, MEP1B, METRNL, NADK, NECTIN2, NOMO1, NPDC1, NPTXR, NQO2, PAG1, PILRB, PPP1R2, QDPR, REG4, RNASE3, ROR1, RTN4R, S100P, SDC4, SEMA3F, SERPINB6, SERPINB8, SIGLEC7, SNAP23, SOST, SSC4D, SUMF2, TFF2, THOP1, TINAGL1, TSHB, TXNDC5, TYMP, TYRO3, USP8, VCAN
Column: 43587_2023_478_MOESM3_ESM.xlsx-Supplementary_Table_11-Supplementary_Table_11_Differential_expression_analysis_LBD_vs_Control_BioFINDER-1_cohort_Plasma
Caption: 2,943 proteins using the multiplex assay from Olink Proteomics in 347 CUIs (controls) and 8**1**  Supplementary Tables 1–13

Paper: PMC10570139
